Paper: PMC4382402
Gene lists read by software from the paper's tables and supplementary files (Rummagene). Names were converted to human gene symbols, whatever the organism studied; row order is not kept.

Column: nihms630786.nxml--Upstream_Regulator
Caption: predicted significant positive up-regulators that were simultaneously present as significant genes in our analysis (**Table 5**)  Significantly activated and inhibited upstream regulatorsIFNGIL6IFN alpha/betaNFkB (complex)IL27SNAI2EBI3CTCFNPPBCrebmir-21RXRAESR2NR1I3FGFR2CREMUSF2CREB1TFEBTNFSF11NR3C1SREBF2FOXA2TSC2NR1I2EIF4EMAP2K1SREBF1TCRPPARAHNF1AHNF4A
Genes (27): CREB1, CREM, CTCF, EBI3, EIF4E, ESR2, FGFR2, FOXA2, HNF1A, HNF4A, IFNG, IL27, IL6, MAP2K1, NPPB, NR1I2, NR1I3, NR3C1, PPARA, RXRA, SNAI2, SREBF1, SREBF2, TFEB, TNFSF11, TSC2, USF2
